Paper: PMC13269258
Source: Rummagene, which extracts columns of genes from supplementary tables. Genes are given as human symbols even where the study used another organism, and not in the table's order.

Column: Table2.xlsx-A375_3Dvs2D-gene
Genes (2461): IK, ERCC6L, LSAMP, PIGK, TIPARP, MRM1, CD44, PXDN, HDAC5, ARF6, PHF6, REEP4, HMMR, CCT5, SLC7A6, LHFPL2, PGM2L1, MRPL52, CHCHD4, GNE, COL5A2, TMEM255B, NUCB1, CHTF18, ATP2B4, LDLR, TBC1D4, PLAAT3, LAMC1, MTERF1, MRPS30, SLC25A36, RARS1, CDR2L, TMA7, AGPAT1, CEP170B, DENR, ACTR3B, SRM, MRPL11, ME1, MMAB, FKBP9, GPSM1, TP53I13, BACH1, MSH6, SERBP1, CXCL11, SPON2, RTL6, CYRIB, SERPINA5, KYAT3, ASAP3, FRA10AC1, SLC25A4, CKB, TOPORS, ZNF595, AHSA1, ALPL, BAZ1B, SMC2, SUPT16H, SLC25A25, COX20, ANKRD36B, EEF1B2, DHRS2, DNAJC7, SMC3, EPHA3, TRIR, RETREG1, ECE1, HES7, TUBB, ARHGAP11A, ITPR1, OGDH, PRELID3A, FAU, OSBPL5, HNRNPUL1, PNMA2, MRPL35, UBQLN1, ERRFI1, PALM3, NPC1, FMN2, COL19A1, NEK1, C8orf82, CDK5R1, TIMM17B, RTL8C, ACD, CDH13, BLM, RASA3, KDM6B, DNAAF5, IGFBP3, QPCT, RGL2, CCT3, ZNF33B, LAMA4, MRGPRX4, WBP2, PFDN6, DDX18, IZUMO4, TXN, SRSF1, AMD1, NASP, CWF19L2, FBN1, LMTK1, MED27, HSD17B7, NRCAM, FAM50A, OAT, TUBB6, ZNF284, PEX5L, HEATR1, IL11, CCDC181, HEG1, IGF2BP3, ZW10, MIX23, LY6K, SLC25A37, PTPRS, CCDC34, ADSL, NR4A1, CRIM1, UBE2F, FAM222A, TTC3, CENPQ, NOS1AP, SYT6, FZD4, ALK, PRDX6, BRCA2, FBXO22, TMEM47, LAMP2, ODC1, ITPRID2, PET100, PXYLP1, MMP16, MOCS2, AMDHD2, L3HYPDH, TARDBP, ZNF516, KLF9, DENND3, ADAM12, KHNYN, RIMKLB, SELENOW, NAA50, FGFR1, CXXC4, TKT, ZMAT3, TRPM3, KIF11, KCNN3, HOMER2, TRMT5, HNRNPDL, SIRPB1, KIAA1549, NDUFAB1, TUBA1C, CTHRC1, TFAP2C, PIP4P1, FAM89A, NXPE3, ABCA2, DIAPH2, SHC2, ARHGAP31, CRYM, ARHGAP35, DENND10, ZSWIM6, DNMT3A, CELSR1, SNAI2, HOXB5, RGS20, CDC42EP5, H2AZ1, BMF, MICALL2, TGFBI, RHNO1, BOLA3, DAP, SULF2, TMEM97, AGAP3, TRIB3, HOXB8, RRAS, MAGED2, XRCC2, NKTR, TNFRSF25, SCO2, SLC20A1, PRRX1, AREL1, CTXN1, HMGCR, TMX2, HNRNPM, MAPKAPK2, SOCS2, MAP1LC3B, NUP107, HTATSF1, CCDC124, AMACR, HOXC6, WDR45, CYBB, TACC3, PGGHG, KRT79, ZNF513, KNL1, NOL8, CILK1, S100A2, THYN1, TYRO3, CTNNBIP1, CDC42EP4, FRMD6, RTKN, GGNBP2, VAT1, IPO7, CCNA1, ADAMTS9, IFITM2, KLC1, ARFGAP3, CFLAR, RGS7, PRXL2A, RNF125, CKAP5, TGFA, CENPK, FAM114A1, MMP17, MED9, CCNL1, RNMT, SH3BGRL3, NEGR1, NCR3LG1, RSRP1, TMEM187, PSRC1, TSEN15, POLR2L, TBC1D31, NHS, PYGB, KIF6, ALDH6A1, ATP11C, TMEM109, MVP, NBPF3, CMSS1, CDC20, BOLA2B, RNF168, BTBD16, C1GALT1, AMFR, TNFAIP3, ARHGAP18, SYT1, SNRPF, DDAH2, CNIH3, POLR1A, VMP1, ISYNA1, KRT86, ATG101, LONRF2, CHRDL1, SSR4, TRA2A, CCND1, RAD23A, HCFC1, RPIA, LARP1, PFAS, WDR37, RPA2, TBC1D14, RND3, SGO1, H2BC21, MSL3, MTREX, PNPLA3, HMOX1, SMAD6, MSMO1, NEK2, ZNF169, ARSG, BTBD3, ELOC, HMGN2, TAC1, CCDC66, AACS, ARHGAP5, NUP93, AASDHPPT, DKK1, ADAMTS3, DHFR, PUM3, EED, GPR161, NOMO1, DCBLD2, SCFD2, IL7R, LRP1, DCUN1D3, SBF1, PLK4, SLC23A2, DLGAP5, VSNL1, AFAP1L2, QDPR, AHNAK2, PCID2, RBM42, LOX, PDP2, SPANXB1, TMBIM1, PAM, ANP32A, PTDSS1, SLC29A4, CA11, EBP, GMNN, GLCE, PTN, CHST14, ERVK3-1, SLC24A3, SPRY1, UBC, CA9, DNAJB1, SH3TC1, PPP2R2B, SECTM1, DDX10, CHEK1, BRD7, TRPV4, MYBL2, GPR153, NDUFAF8, RNF13, BORA, JUNB, THOC3, KIAA1549L, PITPNC1, STOML2, EGR3, PLXNA3, TRIM56, PIH1D1, CACYBP, PAICS, DBN1, ERG28, FN1, CASP2, MROH6, ZFYVE28, ITGA7, CSK, TNFSF9, ANO8, MAFG, DBNDD1, SPNS2, HSP90AB1, IRS2, TPM3, SMARCA2, EXO1, KSR2, MSANTD2, MPHOSPH6, DKC1, DAZAP1, LRIG3, PSEN1, SPC24, ACADVL, SLCO4A1, NOP56, TIMMDC1, TOP2A, POU2F2, MT-CYB, MCM8, TEAD2, SLC25A30, CENATAC, LLGL2, KIF20B, EEF1E1, ATP6V0A2, HLA-DMA, ITPKA, CNIH2, NUP155, PSMC3IP, FGFBP1, ORAI1, TNFRSF10B, KCNS3, SERPINB2, COL9A3, FMNL3, GTF2F2, ELP6, SHCBP1, IL18R1, ZFAND5, GAREM1, MPST, DDX46, SH2D4A, SMAD3, SHROOM3, PNN, GNG7, FZD7, SUCLG2, KLHL5, BUB1B, USO1, CKAP2, TNNT1, REP15, TMEM208, GAR1, UBE2S, OLIG2, PRPF8, SPDYE14, S100A4, SLC2A11, KIRREL1, SRRT, ANKRD10, TMEM129, FANCD2, GLS, NDUFS2, SLC6A6, EIF3J, BBLN, AGA, ANKRD17, IL27RA, ZNF587B, FEM1C, HS6ST1, ST6GAL1, UCHL5, EBNA1BP2, FCF1, KREMEN2, PANK3, ELAC2, CSE1L, CDK11B, STIP1, MAP4, APOBEC3G, SNU13, PIF1, TEDC2, ITGB8, IVNS1ABP, LAMB2, MX2, ANLN, MOSMO, BSG, CUEDC2, MKRN1, DLC1, MCFD2, MTX2, RAMP1, MELK, AP5B1, WFDC3, H6PD, MICA, PIK3R3, TMEM229B, CHN2, EXOC8, SMC4, FEN1, MSC, AREG, NF2, CLSPN, RANBP1, EDRF1, CAMLG, NDRG4, SLC25A6, CST3, MAP1LC3A, LOXL2, HIBCH, UAP1, RBMX, LAT, REEP6, RHBDF1, EIF5A, RDH11, EBI3, CKS2, CNOT9, PLPP4, MAST1, VGLL4, SELENOS, BICC1, ISG20, POLR2J, IRX5, MNS1, ABHD14B, DCHS1, THOC5, PLBD2, HOXB4, NOMO2, SMC6, SCARA5, PRDX1, NECTIN3, DOK4, KLF4, BMP8A, CAMK4, TEAD4, LRPAP1, RCN1, PFKL, ATP5PB, SSUH2, KLF14, SRSF7, KDELR3, POU5F1, YBX1, NOTCH2, SLCO4C1, PGP, GNG4, CHML, UTP4, URM1, MAP3K7CL, SPTSSA, PSMD2, NPM1, SEMA4C, SAA1, CNTNAP1, CKLF, SPRED3, INTS13, RPS26, EP400, ARHGAP29, RCAN1, ARRDC1, GCLC, LOXL4, S100A1, IL6R, NUCKS1, DIPK1B, UBTF, SREBF1, NUP205, CNRIP1, SLC17A5, GJA5, PLPP3, HEYL, TMEM132A, BTN2A2, KIF2C, UBE2C, HSD17B12, DZIP3, NPEPL1, NAAA, NAA80, SHANK1, ITM2C, MMS22L, PRPF40B, ZFP42, HSPE1, RAN, OCA2, MAFK, MOGAT1, BLMH, FADS1, CDKN1A, RBM39, SLC25A1, EIF1AX, UNC13A, GNAS, LYAR, ID1, DIAPH3, TM4SF18, ZSWIM4, STK17A, CD63, MAP1S, CUL4A, DRC3, SYNC, KRTAP2-3, HNRNPU, NR2E3, NUDT15, RPRD1A, ARPC1A, TYMS, NEIL3, FIP1L1, NAA15, AFAP1, MSN, FAM32A, SH2D2A, LHPP, MSI2, CSRNP2, SYS1, DCAF1, DPH2, ERO1B, OTUD7B, DTL, TFAP2B, TCN1, DCK, LTB, REEP2, SOS2, RASD1, SNX10, NECAB3, MCM3, AKNAD1, RNF130, KHDC4, NUDC, PLTP, NFKBIA, SLC30A1, HMGB2, SORCS1, PBXIP1, TBX3, CIP2A, IL4R, XRCC5, ANTXR1, RPAP1, TOP1, HINT1, FLG, SH2B3, CYP1A1, DIP2C, CSTF2, DUSP5, HDAC1, DUSP14, CD74, TXK, SSH1, ALDH16A1, AFTPH, TOMM40, PCNA, TPM1, LYPD1, POLR3G, USP44, TBKBP1, CD68, DNMBP, ACE, TMEM221, SEC14L1, ACACA, NTSR1, ALYREF, CLCN6, CCDC77, NCAPD2, COL4A1, DOCK4, IL13RA2, HES6, PARP1, SLC16A6, PLXND1, FNBP1, ELOA, HDGF, SNF8, SFMBT2, BIRC3, PPP1R10, EMC8, PRPF19, GTF2H2, SQSTM1, HNRNPK, COXFA4L3, GAS7, RCC1, IL24, CTSC, PSME3, TBC1D17, ENPP2, TAX1BP3, CCDC90B, SASH1, NFKB2, PIM2, CEP41, PDE1C, PSMF1, TRIML2, LPCAT2, CIT, METTL17, GRINA, ECT2, KIF3C, ABCA5, EEF1A2, VMA21, VSTM1, COQ10B, ATP8A2, TBX18, GAS6, GLCCI1, LIMCH1, UEVLD, MVD, RPL27A, HIVEP3, CDC42BPA, ART3, TUSC2, PDE4A, IFT80, CADM4, CLTA, LPIN1, DHRS3, COL6A2, HNRNPF, LRRC4B, DGAT2, TMEM106C, DNAJC1, P3H1, EIF3K, EIF4E, FAM78B, FHL2, IFNGR2, IL19, TRMT6, FKBP1A, ARHGAP32, ELOVL6, UBTD2, NRN1, KIFC3, NHP2, EXT1, BCL6, SLC37A2, IFITM3, COL16A1, DTX1, MAG, SIRT7, WIPI1, PCDHB11, CREB3L2, TCEANC2, CIAO2A, C11orf96, BCAR1, MRPS16, PNRC1, MYO5A, VPS37B, RAD51D, PVR, SLC5A3, PNPO, HDAC9, CORO1B, ANO4, ESPL1, CEP55, POLR3K, SNCA, TOE1, F3, S1PR2, CCT6A, RUVBL2, DNAJC9, DHCR7, RNF144A, POMP, NAB1, MRPS6, LCP2, ELF1, BGN, FNTB, SSR3, SC5D, LIMA1, ACO1, SLC75A1, UROD, SCN1B, EPG5, HLA-A, METRN, ERLIN1, REM1, ABCE1, PRC1, PCYT2, IRAK1, TCTA, C2orf92, HLA-B, SNRPA, TIMP1, INO80C, TENM1, BUB1, NEU1, CD59, SCAF11, CPA4, SPDYE15, CBARP, CDCA8, EXOSC5, AKAP9, CDCA7, SMURF2, MRPL21, UBXN6, SEMA3A, SLC43A3, LAMTOR1, MET, PTBP1, NHLH1, C3AR1, ADGRG1, NOC3L, XPO1, NDUFA2, SLC29A2, ICAM5, HADHA, SPDL1, CTSA, GAGE2A, KCTD8, RTN4RL2, SMS, MB21D2, NFKBIZ, RUVBL1, GPR155, CYP1B1, BMP8B, SLF1, SLC6A20, DIRAS1, SAMD5, ECHS1, KPNA2, HNRNPD, POR, BTF3, TRMT112, MRGPRX3, CASP8, SHISAL1, NPTX2, MT-ND6, RWDD1, LAMA1, MED8, AKAP12, TINAGL1, PON2, C19orf33, ZDHHC16, DCAF4L2, ACSL3, SUCLG1, KCNN4, ERCC1, SLC47A1, ESM1, STXBP1, ABCF2, FRG2B, WWTR1, BRD8, TH, POU2F1, RPL26L1, SART3, FMN1, GAPDH, KISS1, FLNB, SLC25A45, LACC1, TOMM34, MMP14, MEIS3, RPA3, ACLY, PSMG4, AURKA, TMEM170B, TRAPPC4, NRIP1, LSM4, EIF2S2, PAK1, ADAM19, THOC7, OPRD1, MAOA, GCH1, QSER1, RUMY3, MTHFR, TLR4, CPT1A, CCT8, ATP5MG, MR1, SHISA4, KIRREL3, ST3GAL4, PHLDB3, NSUN2, NCK2, COMMD6, MYBL1, CRACR2A, CSTF1, DYNLT3, MYL6B, SLC16A4, ZCCHC17, SPATS2L, CXCL3, WSCD1, MMP25, TGIF1, CDCA3, VGF, OLR1, SLC36A4, HSPG2, ATAD5, DESI1, ALAS1, NLE1, TIMELESS, SRSF9, DLX1, RBM14, TMEM120A, SQLE, CARNMT1, PLEKHA5, NQO1, TAFA2, CTPS1, CCL3, PLXNB1, POC1A, TMEM223, LGALS1, RAB39A, CKAP2L, FANCB, CHPF2, NES, ACAP3, PRPS2, CPED1, JPT2, MRPS27, SRGN, PLAC8, FAM8A1, BRCA1, RFC3, SSBP1, FDFT1, MEMO1, E2F4, PSIP1, TRIB2, SOX10, PIK3CA, TANC2, TUFM, RGMB, SETD1B, RPS6KA2, DACT1, ACBD6, CNTRL, TCP11L2, IKBIP, MIMS1, TPBG, DSCC1, ST8SIA1, XIRP1, TIMP2, PGD, NDUFB2, MANSC1, FGFR4, TCF12, EMP1, FOXD1, MZT1, FMNL2, GSN, ATXN2, BAG2, SCD, RPS27, SIGMAR1, PPP1R14B, AMPD2, PALS1, GCN1, STK11IP, PIGG, PLEKHG5, CD9, FLOT1, GDPD1, HSPA12A, CAB39, CNTNAP3B, LYPLA2, UBALD2, COL6A1, SNAPC1, NUP50, IGF2BP1, RCCD1, HAUS6, ATP5ME, GMIP, HSPBP1, SMARCA1, FGF12, COPS3, TRNP1, ARL1, KLF5, MPND, PSMB3, AFF3, CCN1, FOSL1, EFNB3, CBX4, DOC2A, KCTD7, NISCH, EIF4G1, NAT10, G6PD, PCDH7, MRC2, ECM1, ADI1, DHX9, CD46, PBX3, SERPINB7, GSTM3, ANXA4, KIAA1143, SLC6A8, HNRNPH3, NMNAT2, ZP1, MPG, MALSU1, SORBS2, LSM3, NINJ1, STK10, FRS2, HSPA8, ATP6V0A4, KTN1, KDM5B, FAM111A, PSMB1, UNG, RGS3, PSMC1, GATAD1, ZFAND6, SNX9, PKN2, DUSP3, PLEC, UBL5, ZFP36L2, PDGFRB, SNX19, NFE2L3, LAMTOR2, REXO2, SEZ6L2, FRMD8, MACIR, PTX3, ATP5MC1, TTC1, ILF3, SOX12, PFDN4, CYFIP1, MYC, TFAM, GPR37, PABPC4, DDX54, RAB40B, RRP15, GRWD1, CA5B, THRAP3, AIMP2, GTSF1, FDPS, PSMD13, RNPEP, INAVA, SPDYE9, BNIP3, RBPJ, C1QBP, GOLM1, CAAP1, SMTN, BOC, TMEM154, COMMD4, PCLO, MYO1E, GEMIN5, HACD2, TFRC, ANKRD34A, TNFRSF21, A2M, WNK4, PPP1R3D, MRPL9, SH3BP5, MAP4K4, PJA2, WDR4, SCARB1, CENPW, OPTN, PAWR, RBM26, SPHK1, TPMT, RRP9, PSPC1, DROSHA, LYRM7, UCP2, CTNNA1, LGALSL, FBXL5, EIF5AL1, ITPK1, SAV1, PCYOX1, CAV1, PTTG1, H2BC5, NIBAN1, SIK3, BMP2, TOMM22, NLRP1, VPS25, POLA2, SAA2, NDRG1, ANXA2, HYAL3, UHRF1, KPNB1, RNF26, IGFBP4, CENPH, NMT1, PHLDA1, ATP6V1C2, PHB2, NONO, RIPK4, PCOLCE2, RSRC2, KHSRP, AIM2, ITGA1, SCCPDH, SRSF3, B4GALNT4, FDCSP, DYNC2H1, AP3S1, VTI1B, MOB3A, PDZD4, COMMD9, OSMR, MYADM, BACE1, PHF19, FLT1, NUDCD1, MICALL1, FADS3, ASF1B, TENM3, CCNB2, FBXO7, GIPC1, P3H2, SUGT1, GDNF, SNRPD1, NFIB, GAS2L1, CEMIP, RNASEH2C, MMP2, TRIP13, TMEM131, LYPD3, EXOC2, NUP37, H2AC18, CCT2, FAM241A, BZW2, PLPP5, ASGR1, KIAA1755, CEP290, RAI14, CDC25C, B3GNT7, VAT1L, CLMN, CRADD, TLCD5, SERPINH1, EHD1, SLC7A5, UTP20, AKR1B1, PKP4, TARS1, MAST4, TNK2, YWHAE, MGLL, HHIPL1, DAAM2, PROSER2, DCAF6, ROPN1L, DAZAP2, TYW3, HOXB2, TAPBP, RBM17, TGM2, CLIP3, NDC1, HMCN1, IDH2, SFPQ, SLC2A3, EXTL2, BFSP1, SND1, ACP6, CAPRIN1, MDM2, MCM10, CCDC102B, EFNA5, GGTLC2, DTYMK, ICOSLG, SEL1L3, PCBP2, SET, NT5E, TRIM47, PELI1, ETHE1, TMEM258, PPARA, PCOLCE, PDSS1, NCAPD3, NNMT, RNF157, TAF15, SLC44A2, RNF19A, HEXB, TSPAN9, SLC3A2, FANCG, NPM3, PSMA7, RPS12, PA2G4, PPP1R15A, INKA1, ETF1, NOC2L, FREM2, NAMPT, IL10, KBTBD6, NUMA1, FASN, FAR2, MAGED1, IRAK2, PLA2G4C, DEPDC1B, AGPS, SORBS1, ACSL1, PRELID1, BUB3, CCL2, MTPN, OLFML2A, RRS1, PPARG, FAM111B, SLX1B, SOX6, RPS6KA6, KANK1, GPR55, MTCH2, BCL9L, RAB5B, EPHA7, MAD2L1, TPRG1L, NTN1, NOLC1, TRHDE, LSM5, C14orf132, DAG1, CD82, TCOF1, BTG1, MRPL33, H2AC6, DCPS, SCRIB, SSRP1, FOXM1, NIPSNAP1, PSMB6, SKP2, IL16, SNX5, IRF3, HHEX, SYTL3, C10orf90, SUGP2, DEPDC1, DBI, DUSP10, ECHDC1, TRIB1, OLFM3, TBX19, CD109, VIPR1, CHCHD10, SPRY4, GPR162, MXD4, EIF3F, ADGRE5, ASPM, PHLDA2, PFN1, ANO10, MARK4, MCM5, GPSM3, YPEL5, MRPL1, PCDHGA10, PNMA8A, LAMA5, EI24, MAD2L2, ZNF22, WBP11, ZNF217, GPR26, FTL, TPRKB, TSPAN14, ADIRF, HELLS, ZC3H15, KIF14, AP5Z1, SLC27A1, MXD1, RELL2, STON1, C1GALT1C1L, IER3, GLDC, SBDS, SNRPC, PROCR, TESC, FLI1, SV2A, NME1, LSM8, RMI1, DARS2, SPAG4, PNO1, NUCLEOLIN, FH, GPC1, TGFBR1, RBMS2, FIGN, PSAP, ADRM1, COPA, WDFY2, ZBTB4, ISG15, FRG2, CARMIL2, TLCD1, DDIAS, PRPF38A, VPS51, APOBEC3F, ALDH1A3, HSPA14, NAGK, PCBP1, USP5, PRNP, MSR1, ITPRIPL2, MYD88, NCAM2, CTSS, PSD4, PPP4C, RNF145, PTPRE, GTF2H5, ECH1, NEK10, RNASEH1, CCNF, DCXR, TNFRSF1B, BIN2, FZD8, PLCXD2, WDR3, KNSTRN, PDCD11, TMEM38A, PICALM, ITGA4, SNRNP70, TCP1, MDK, PREX1, SALL4, ZNF77, ADAMTS1, AP1S2, YWHAH, HNRNPR, CTXND1, PSAT1, EPHB1, RAD54B, BAIAP2, RPLP2, SLIT2, RANGAP1, SPC25, ZIC2, RXRG, FAM20C, HSP90AA1, CFL1, HLA-C, KCNC3, TLE6, SLC1A4, NABP2, CD2BP2, SLC18B1, GTSE1, F11R, DHRS7, CHMP1B, ATP13A1, SMARCD3, HERPUD1, CKS1B, ACADSB, EEF1A1, FLRT3, SYT11, MAP2K3, MTSS1, TIMM10, LASP1, ZRANB2, NRG4, YWHAB, HTRA1, CLPTM1L, TSPO, TM7SF3, USP36, JMY, NFATC2, EIF2AK3, MARCHF4, GOT2, CSNK1D, PSMD11, KMT5A, PDE10A, ANKRD1, GATD1, TMEM184B, ABAT, KRT80, PCLAF, SERPINE2, INSIG1, PRPF6, CEP135, DMRT2, GAL3ST4, CD33, GART, YTHDF2, EZH2, PIK3CD, PXMP2, GGPS1, IRF5, TMEM135, TRIM38, TRIM48, PLA2G4A, SRSF8, ANGPT1, LONRF1, NDUFAF3, TMEM263, LARP4, NLGN2, RBBP4, ZNF148, DARS1, SDC3, SRSF2, PTGES3, KCTD13, ZNF141, CDCA7L, THOC1, EXOSC9, PLK2, IPO5, HOMER3, PRICKLE2, WDR77, TBX2, EGR1, GFPT2, PCDHB12, GPR137B, ITSN1, POLE3, RHOQ, EXOSC3, GPD2, ACTN2, IMPDH2, WDR13, BORCS8, KARS1, CDK2, PNPT1, SERPINI1, H4C14, GPR137, CCNA2, ELOVL7, ARHGEF4, ABCA3, EPHB3, UPF1, TMA16, CPD, KLHL28, MAGOH, SNRNP27, FANCL, ADM, AURKB, RPS6KA3, ITGB1BP1, GOPC, SMPD4, ITIH5, H2AX, GDA, NUDT4B, MT-CO1, PKNOX2, NAB2, HVCN1, ABHD2, MRPL20, U2SURP, CAPG, CRYL1, NCAPH, PLP2, TNFRSF19, CHRM3, FEZ1, PDGFA, ZWILCH, PPFIBP1, ABHD17C, TUBB4A, KMT2A, NUDT14, RLBP1, CUX1, TTC39C, CARD19, SVIP, ATP9A, TINCR, BCLAF1, UBAC1, TENT5A, MAN2A2, TMEM255A, MFGE8, NDC80, KIF4A, GSTCD, NCAM1, EPB41L2, CDKN1B, LGALS3BP, NUDT21, EIF4B, LRRC15, TUG1, NUF2, MVK, HSD17B10, G3BP2, RAD51AP1, ARL13B, TRMT1L, SRGAP1, GALNT2, RUMY4, PPT1, CDCP1, SREBF2, RELB, BANF1, TRAF1, HOXA5, CHCHD2, CST7, TAF9B, PPM1K, SDC4, LAS1L, TIMM8A, AURKAIP1, DSTN, HLA-DRB5, C17orf67, SFRP1, STARD4, PMEPA1, COL13A1, ALPK2, C3, FAM120A, HIPK2, HR, TNFRSF11B, SERGEF, SPOP, SPATA13, PSMC3, POLR1G, FAT3, NOMO3, POLDIP2, SERTM1, SFXN2, SLC4A7, ICAM1, SMYD4, PI3, GRN, JADE1, CDCA2, IRGQ, LDAF1, PGAM1, TFDP1, AK1, EMG1, PLPPR2, HLA-DRB1, CAVIN3, CCT7, TMEM231, HNRNPAB, AGAP2, ELP5, NME3, PTOV1, SLC25A29, FGFBP2, HNRNPC, ANKRD33B, TPP2, OLFML3, CHD3, BNC2, LMNA, COL4A2, COL22A1, POU5F1B, SEMA3C, ZC3H11A, MAZ, PROX1, CDC42EP3, BCL2A1, MUC15, NRG1, BIRC2, HSPH1, LITAF, PLK1, SLC26A6, CCNL2, SPRY3, FAM234A, RPLP0, SPATA2L, B2M, RBM8A, SSBP4, MYO9B, NUDT4, TRPV2, MRPL3, PLAUR, MGST3, TMPRSS5, PPM1G, BMPR2, TMEM41B, ID3, AP2B1, RPL35, TMEM147, FLOT2, DYNLL2, UNKL, BKGD, CLTCL1, TPST1, PLRG1, KIF18A, POLR2F, NSDHL, FEZ2, ACAT2, CALM2, FTSJ1, PDE2A, SAPCD2, SELENOM, CSNK1G2, SLIRP, FYN, PGPEP1, PXN, CHP1, FJX1, CHPF, AZIN1, CNTNAP3, PINLYP, FNIP1, PHLDB2, LUC7L3, MAGEA10, DEFB124, BACE2, ANP32E, ARL6IP5, HARS2, KIF23, ICAM4, FBXO27, MRPL45, CDK1, COPS7A, PPTC7, TMEM259, UBE2N, USP11, TRIM22, GALK1, NOG, CD276, STARD10, SYVN1, AADAT, COBL, S100B, LRRC47, FAM117A, SPESP1, HSPA1A, RABAC1, FAM161A, KSR1, COTL1, EIF6, IRF2BPL, NUCB2, CHSY1, LHX4, EIF4EBP1, STRA6, MGAT4C, AXL, SKA1, GNAI1, GON7, NUMB, MYCBP, SACK1D, TRIM2, IPO11, TAMALIN, U2AF1, FIBP, ROBO4, TRAM2, SLC39A6, PAQR5, DOK1, SOBP, IDH3B, ZBTB21, KIF9, PCDH9, ERGIC3, WDR72, IL21R, JUND, SHROOM4, NBEA, ZWINT, HSPD1, RUNX1T1, CDHR1, RAB17, SMARCA4, DLG4, SLC37A3, SLC50A1, BIVM, H4C3, KRT18, LMO7, LMNB2, USP22, DEPDC7, EFS, PSME1, SPHK2, MTR, GSK3B, KIAA0232, GET3, CNTN3, MAGOHB, MCM2, SLC36A1, NR4A2, CSMD1, CSRNP1, BLOC1S1, LIF, PSMB7, MTHFD1, ANGPTL4, PAPSS2, LZTS3, MT2A, MKI67, ANGPTL2, CDC5L, HJURP, SF3A1, LGR4, HTR7, TACC2, CD96, GEM, ZNF35, SEC24A, CCNB1, PBK, FCRLA, PFDN2, ASPHD1, ZC3H18, RTCB, ESCO2, S100A6, PDAP1, CCT4, RRM2, MATN2, RUNX1, TTF2, MTA2, KCNK1, SALL1, PNKP, TOB1, SIL1, SPDYE17, KIF15, SLF2, MAF, TSPYL2, RGS16, SERPINB8, SKA2, LSS, OSBPL10, BHLHE40, OTUD6B, ZEB2, HMGCS1, CEP152, MBNL2, CETN3, CENPF, CEBPB, SF3B4, NUTF2, RCC2, SLC13A3, MRTO4, SKA3, IGFBP6, NSD2, NTRK1, SIVA1, IDI1, ST3GAL6, TCAF2, CRIP2, PALM, CRMP1, CHORDC1, HSD17B6, HSPA1B, HLA-DQA1, ZMAT2, SVIL, CDC26, ARPP21, GFPT1, SLC25A24, SLC38A1, RBMS3, HMGN3, SPDYE13, RRAGD, ITGA11, SF3A3, SOX11, DUT, TLN2, MEX3C, SASS6, FAM20A, MYORG, HDAC7, TAGLN2, HOXB3, H2AZ2, FHIP1A, CSPG4, MAFF, APOC1, STT3A, BTBD19, SLC2A1, MCM7, PPME1, LOXL3, TES, PRKAR1A, RYR2, GAA, IDH1, TMEM59L, KIAA0930, APP, PSMB4, OGA, BCAR3, DRD2, LRRC73, DLX2, GPATCH4, BABAM1, TLCD2, CENPS, SLC25A23, RACGAP1, TPX2, ZNF469, NEO1, UBTD1, NGDN, HBEGF, HPS5, PHACTR4, MT-CO2, EIF4E3, HP1BP3, BAX, IRS1, SF3B3, CRACR2B, IL1RAPL1, MIS18A, LCN2, GJA3, CYP27B1, SHTN1, NACC1, PEX26, HLA-DQA2, IL32, TUT7, B3GNT2, PHB1, CREBRF, TMEM117, GPRC5A, DDX3X, FST, TLE1, SKIL, C9orf40, ACSS2, UBR7, G2E3, SYNGR2, CNN2, SYNE2, YARS2, THNSL2, RAB20, RRBP1, AFF4, NEDD4, ZBTB38, NALCN, RFFL, SEC31A, H2AC19, GINS2, HDAC4, UBE2T, IFRD2, KANSL1L, RUMY1, TK1, LRP8, CTCFL, STMN1, ENO2, TCF3, GATAD2A, MICAL1, SYDE1, ITGA10, FAM3C, ABTB2, NEDD1, ST8SIA5, MIS18BP1, BAG3, GSE1, FOXD3, ANO5, TCF7, SRPX, WWP2, ATP2B1, RUMY2, OIP5, RRM1, DNAJC11, SOD3, CXXC1, ANXA1, RAP1GAP, TPT1, SMC1A, RFK, GSTM4, COL15A1, WDR18, GTF2H3, PLCB4, PTMS, GNG11, NCOA3, HAPLN1, REEP3, CNFN, IDUA, ARNT2, ETV6, EIF5, TLE4, PLEKHH3, OR10G8, BRSK1, PPIH, MRPL18, COQ2, TUBA1B, PTS, MCM4, SLC25A19, CENPA, TMEM230, SLC2A6, ANXA11, PSMD3, KRCC1, DDX21, M6PR, HSPB3, TNFSF14, MLEC, SOD2, HPCAL1, CEMIP2, KDR, WNT5A, CDH2, SLX1A, BCCIP, GRK5, CYTH2, AMOT, TMEM138, PRSS23, FGF1, PRKAB2, PDXK, MACO1, LMNB1, H4C15, ALDOC, FBXO32, RNF20, ATXN1, OS9, FUS, DPAGT1, MXI1, NAV3, IGF1R, GFRA1, RAB7B, MEF2C, CLK3, CMTM7, LGALS8, SAE1, RASD2, ARFGEF3, ZDHHC9, LSM6, ALKBH8, BMP4, FNDC4, PAXIP1, DHCR24, PLOD1, PDLIM4, PPID, LHX1, HNRNPA2B1, PTGS2, ECI1, ICA1, CAPN5, HYOU1, AFDN, TPD52L1, CITED2, LTBP4, MIA3, MRPL40, CLNS1A, TMEM158, REEP1, ARHGEF9, SGO2, TRIM28, PDE4DIP, INKA2, TMPO, TSR1, WDR5, DPYSL3, TBC1D16, SERINC1, RORB, CDK6, MPRIP, HELZ2, LRR1, DNMT1, ZC3H12C, TPR, TEX261, REL, RRM2B, CCP110, RASAL2, RNF128, MCTS1, NOL10, KIF20A, MTUS1, PLEKHF1, TRIM36, BTBD10, SNRPG, SAT1, ZNRD2, RGS10, RFT1, HAPLN3, INSYN2B, USP34, DDX1, ST3GAL5, BNIP3L, AMIGO2, CEBPD, KLF6, SNAI1, PLEKHA4, DDX39A, HMGB1, DYNC2I2, ZNF738, LSM11, POLR2A, ZP4, DGKD, KLHL21, LY6E, STIM2, RHOC, RUNX3, ADGRA3, SNRPB, AGPAT2, ANAPC15, SYT7, ACTB, ERH, TIAL1, CENPE, CLSTN1, DGKI, JAZF1, FBXO2, NCS1, NCAPG, SORT1, CWC15, CSRP2, SLMAP, TUBB4B, MAPKAP1, ATOH8, SCARB2, SF3B5, DPYD, PLIN2
